Paper: PMC9372239
Source: Rummagene, which extracts columns of genes from supplementary tables. Genes are given as human symbols even where the study used another organism, and not in the table's order.

Column: tcr-11-07-1954.nxml--Name
Caption: 42 sites of COL5A1, 6 sites of COL5A2, and 27 sites of COL6A3 (P<0.05) (**Table 3**)  The significant prognostic values of CpG in the collagen family membersCOL1A1COL1A2COL3A1COL5A1COL5A2COL6A3
Genes (6): COL1A1, COL1A2, COL3A1, COL5A1, COL5A2, COL6A3
